Paper: PMC10557196
Source: Rummagene, which extracts columns of genes from supplementary tables. Genes are given as human symbols even where the study used another organism, and not in the table's order.

Column: 12967_2023_4534_MOESM2_ESM.docx-3-gene
Caption: cancer during follow-up and 359 matched controls (age and date of sampling, Additional file **2**)  Additional file 2: Table S1. MtDNA mutational characteristics of 86 breast biopsies. Table S2. Haplogroup associated disease-causing mutations identified in our study population. Table S3. MtDNA mutational characteristics of unmatched 36 breast biopsies. Table S4. The dN/dS of de novo heteroplasmic mutations. Table S5. Baseline characteristics stratified by incident and no cancers. Table S6. Baseline characteristics stratified by shortlisted mtDNA mutations. Table S7. Hazard ratios and 95% confidence intervals of mortality associated with mutations among breast cancer patient. Figure S1. The mtDNA mutation profiles of 50 matched biopsy-whole blood pairs. Figure S2. The alteration probability of mtDNA mutational signature with respect to 96 trinucleotides. Figure S3. The HL distribution of mt.1888G > A and mt.16093T > C mutation. Figure S4. Kaplan-Meier plot of breast cancer mortality stratified by A. mt.16093T > C and B. mt.1888G > A mutation
Genes (12): MT-ATP6, MT-ATP8, MT-CO1, MT-CO2, MT-CO3, MT-CYB, MT-ND1, MT-ND2, MT-ND3, MT-ND4, MT-ND4L, MT-ND5
